Paper: PMC7883537
Source: Rummagene, which extracts columns of genes from supplementary tables. Genes are given as human symbols even where the study used another organism, and not in the table's order.

Column: mSystems.00872-20-sd001.xlsx-Sheet_2-Sheet_2_Differential_Expression_of_T3SS1-specific_genes
Genes (347): A1BG, ACBD7, ADAM22, ADAMTS1, ADAMTS14, ADAMTS5, ADAT3, ADH1B, ADM5, ADRB2, AJUBA, AKAP5, ALKBH7, AMIGO2, AMOTL2, AMT, ARC, ARHGAP11A, ARHGAP11B, ARHGAP27, ARHGEF26, ARL4D, ARRDC3, ATF3, ATP2A1, AVIL, BBC3, BBLN, BCL2L11, BCL2L2, BCOR, BDP1, BEST1, BIRC3, BMP4, BORCS6, BRSK1, BTG2, C15orf61, C2orf81, CACNA2D1, CCDC169-SOHLH2, CCDC69, CCDC85B, CCN1, CCN2, CCND2, CDKN1A, CDKN1B, CDKN2A, CDKN2B, CDON, CEMIP, CFD, CHAC1, CHD7, CHRNA10, CITED2, CKB, CKLF-CMTM1, CLDN4, CLMB, CMTM1, CORO6, CRACR2A, CREBRF, CSGALNACT1, CXCL2, CXCL6, CYP1B1, DCAF4L1, DDIT3, DDIT4, DDR2, DEDD2, DEPP1, DGKH, DIPK2A, DNAJB9, DNHD1, DUSP10, DUSP16, DUSP2, DUSP23, DUSP4, DUSP6, EDN1, EFNA4, EGFL8, EGR1, EGR3, EIF5, EIF5AL1, ELMO3, EREG, ETS1, FABP3, FAM43A, FAXDC2, FLRT3, FOS, FRAT2, FZD8, GABRE, GABRQ, GADD45B, GDF15, GDPD3, GEM, GLIS2, GNB3, GNG7, GOLGA8A, GOLGA8B, GSDMB, GUCY1A2, GXYLT1, H1-2, H2BC12, H2BC21, HAPLN3, HBP1, HDAC5, HMCN1, HMGCR, HMOX1, HOXA3, HOXA5, HS3ST2, HSD11B1L, HSD17B7, HSF4, HSPB8, HTR1B, ID2, ID4, IDI1, IER5L, IFI27, IFI6, IFITM10, IFT54, IL11, IL16, IL21R, IL4I1, IL6, INHBB, INSIG1, IRF1, IRF4, IRX5, ITGA8, ITGB3, ITGB7, JCAD, JUN, JUND, KBTBD3, KCNMB3, KCTD11, KDM4D, KIF1C, KLF2, KLF4, KLF5, KLF6, KLF9, KLHL21, KLHL24, KNL1, KSR1, LAG3, LASP1NB, LBH, LDLR, LIF, LRRC17, LRRC4, LRRN4CL, LSMEM1, LURAP1L, LY6G5B, LY96, LYL1, MAB21L3, MACF1, MAF, MAP3K14, MAP4K4, MEDAG, MEF2C, MSMO1, MSS51, MT1X, MTCL2, MUC20, MXD1, MYLIP, NANOS1, NAPB, NATD1, NBEAL1, NEDD9, NEFM, NFIL3, NFKBIZ, NICOL1, NKX3-1, NOG, NOP9, NPFF, NR1D1, NR4A1, NR4A2, NR4A3, NR5A2, NTN1, NUAK1, NUAK2, NUDT16, NUDT17, OGN, OMD, OSR2, OTUD1, PALM2AKAP2, PHLDA1, PHLPP2, PIK3IP1, PITPNM3, PLEC, PLEKHF1, PLIN2, PMAIP1, PNRC1, POMK, PPP1R10, PRDM1, PRG4, PRR5, PRR7, PTGS2, RAB20, RASD1, RASL11A, RASSF3, RBKS, RBM24, RCAN1, REL, RELN, REP15, REX1BD, RGCC, RGS16, RGS2, RGS4, RHBDL1, RHOB, RHOD, RNF150, RRAD, S1PR3, SALL1, SAP25, SAT1, SC5D, SEC31B, SELENOP, SELPLG, SESN2, SGK1, SH3BP5L, SIX2, SKIDA1, SLC13A4, SLC16A6, SLC24A1, SLC38A2, SLC49A3, SOCS3, SOX4, SP9, SPRY1, SPRY2, SQSTM1, STC1, STON1-GTF2A1L, SYDE2, TBX21, TEC, TENT5A, TGFB3, TGM1, THBD, TMED8, TMEM217, TNFAIP3, TNFRSF6B, TNFSF9, TNIK, TOB1, TP53INP1, TPGS1, TRAK2, TRIM44, TRIM46, TRIM56, TRIM59, TSC22D1, TSC22D3, TSPAN13, TTBK2, VAMP1, WNT2, YPEL5, ZBED6, ZBTB37, ZBTB39, ZC3H13, ZFP36, ZFPM1, ZHX2, ZKSCAN7, ZNF112, ZNF14, ZNF225, ZNF234, ZNF256, ZNF283, ZNF34, ZNF417, ZNF425, ZNF484, ZNF549, ZNF570, ZNF579, ZNF671, ZNF699, ZNF709, ZNF773, ZNF778, ZNF782, ZNF844, ZNF93, ZSCAN20

Column: mSystems.00872-20-st002.docx-0-Unnamed_0
Genes (10): ATF2, ATF3, BAX, BCL2, EGR1, ELK1, MCL1, PDLIM5, PLAU, TNF
